Paper: PMC6212893
Source: Rummagene, which extracts columns of genes from supplementary tables. Genes are given as human symbols even where the study used another organism, and not in the table's order.

Column: ijms-19-02921.nxml--mRNA
Caption: The expression of 12 mRNAs was significantly different between subjects with aCD and HS (**Table 2**)  Activated platelets (aPMPs)-angiogenic mRNAs with significant fold changes between subjects with aCD and healthy controls (discovery cohort)EGFFGF-2IGF-1PDGFαANGPT1MMP2MMP9FN1ITGAVITGB3SERPINF1VEGF-B
Genes (9): ANGPT1 EGF FGF2 FN1 ITGAV ITGB3 MMP2 MMP9 SERPINF1
